Paper: PMC7268499
Source: Rummagene, which extracts columns of genes from supplementary tables. Genes are given as human symbols even where the study used another organism, and not in the table's order.

Column: 12886_2020_Article_1478.nxml--Subjects
Caption: CHM gene (GenBank NM_000390.3) were identified (c.1960 T > C p.Ter654Gln, c.877C > T p.Arg**2**)  CHM variants identified in this cohort of patientsF1F2F3F4F5F6F7
Genes (5): F3, F5, ATP5PF, F2, F7
